Source: Rummagene, which extracts columns of genes from supplementary tables. Genes are given as human symbols even where the study used another organism, and not in the table's order.

Genes (19): CALM1, CTNNB1, CUL1, EGFR, EGLN3, EP300, ESR1, ESR2, FN1, GRB2, GSK3B, HSP90AA1, HSP90AB1, MDM2, MYC, NTRK1, PIK3R1, TP53, TRAF6
Column: 41598_2023_Article_47805.nxml--Gene
Caption: top significant GO term is ‘cancer pathways’ with an adjusted P-value of 4e−17. Additionally, **5**  The top 20 genes from among the 66 hub genes involved in cancer pathways based on enrichment analysis using the KEGG databaseNTRK1GSK3BHSP90AA1EGLN3HSP90AB1CUL1FN1PIK3R1ESR1EGFRESR2MYCTRAF6MDM2EP300CTNNB1GRB2CALM1TP53BIRC

Genes (99): ACTB, AGR2, AKT1, APP, ATG16L1, BIRC3, BRCA1, CALM1, CAND1, CANX, CDC37, CDK1, CDK2, CFTR, CLTC, COPS5, CSNK2A1, CTNNB1, CUL1, CUL3, CUL7, CYLD, EEF1A1, EFTUD2, EGFR, EGLN3, EP300, ESR1, ESR2, FANCD2, FN1, GAPDH, GRB2, GSK3B, H4C1, HEXIM1, HNRNPA1, HNRNPK, HNRNPU, HSP90AA1, HSP90AB1, HSPA1A, HSPA4, HSPA5, HSPA8, HSPA9, HSPB1, HSPD1, IKBKG, LARP7, LMBR1L, LMNA, MCM2, MDM2, MIXL1, MYC, MYH9, NPM1, NR2C2, NTRK1, NUCLEOLIN, OBSL1, PCBP1, PCNA, PHB1, PIK3R1, PKM, PLEKHA4, PPP1CA, PPP1CC, PPP2R1A, PRPF8, RECQL4, RNF4, RPA1, RPS27A, SNRNP70, SQSTM1, SRC, STAU1, TBXT, TP53, TRAF6, TRIM28, TUBB, UBA52, UBB, UBC, UBE2I, VCP, VIM, VIRMA, XPO1, YAP1, YWHAB, YWHAE, YWHAG, YWHAQ, YWHAZ
Column: 41598_2023_47805_MOESM2_ESM.csv--Unnamed_2
Caption: Betweenness Centrality (BC), Maximum Neighborhood Component (MNC), Closeness Centrality, and Stress Centrality (see Supplementary **Table**)  Supplementary Table 1

Genes (99): AAR2, ACTB, AGR2, APP, ATG16L1, BIRC3, BRCA1, CALM1, CAND1, CANX, CDC5L, CDK1, CDK2, CFTR, CHD3, CHD4, COPS5, CSNK2A1, CTNNB1, CUL1, CUL3, CUL7, CYLD, DISC1, EFTUD2, EGFR, EGLN3, EP300, ESR1, ESR2, EZH2, FANCD2, FBXO6, FN1, GNB1, GRB2, GSK3B, H3C1, H4C1, HDAC1, HDAC2, HEXIM1, HNRNPA1, HNRNPU, HRAS, HSP90AA1, HSP90AB1, HSPA5, HSPA8, HSPB1, HSPD1, LARP7, LMBR1L, LMNA, MCM2, MDM2, MEOX2, MEPCE, MYC, NPM1, NR2C2, NTRK1, OBSL1, PCNA, PHB1, PIH1D1, PIK3R1, PLEKHA4, PPP1CC, PPP2R1A, PRPF8, PTEN, RC3H1, RC3H2, RECQL4, RNF123, RNF2, RNF4, RPS27A, SIRT7, SNRNP70, SNW1, SRC, STAU1, TP53, TRAF6, TRIM28, UBA52, UBB, UBC, UBE2I, VCP, VIRMA, WWP2, XPO1, YAP1, YWHAE, YWHAZ, ZC3H18
Column: 41598_2023_47805_MOESM2_ESM.csv--Unnamed_4
Caption: Betweenness Centrality (BC), Maximum Neighborhood Component (MNC), Closeness Centrality, and Stress Centrality (see Supplementary **Table**)  Supplementary Table 1

Genes (99): ACTB, AGR2, AKT1, APP, ATG16L1, ATM, BAG3, BIRC3, BRCA1, CALM1, CANX, CDC37, CDK1, CFTR, COPS5, CSNK2A1, CTNNB1, CUL1, CUL3, CUL7, CYLD, CYSRT1, DISC1, EFTUD2, EGFR, EGLN3, EP300, ESR1, ESR2, EZH2, FBXO6, FBXO7, FN1, FYN, GNB1, GOLGA2, GRB2, GSK3B, H4C1, HDAC1, HEXIM1, HGS, HNRNPU, HRAS, HSP90AA1, HSP90AB1, HSPA5, HSPA8, HSPB1, HSPD1, KDM1A, LARP7, LMBR1L, LMNA, LNX1, LRRK2, MCM2, MDFI, MDM2, MEOX2, MYC, NPM1, NR2C2, NRAS, NTAQ1, NTRK1, OBSL1, OTUD4, PCNA, PHB1, PIK3R1, PLEKHA4, PPP1CA, PPP1CC, PTEN, PTPN11, RECQL4, RNF123, RNF4, SDCBP, SQSTM1, SRC, SRPK2, TP53, TRAF2, TRAF6, TRIM28, UBA52, UBB, UBC, UBE2I, UBQLN1, UBQLN2, VCP, VIM, VIRMA, XPO1, YWHAE, YWHAZ
Column: 41598_2023_47805_MOESM2_ESM.csv--Unnamed_6
Caption: Betweenness Centrality (BC), Maximum Neighborhood Component (MNC), Closeness Centrality, and Stress Centrality (see Supplementary **Table**)  Supplementary Table 1

Genes (98): ACTL7A, ACTL7B, ACYP1, ADAD2, ANKRD30A, ART4, C19orf12, C1orf115, CAPSL, CCIN, CDH22, CDY1B, CENPVL1, CES2, CES4A, CLEC2B, CNTN3, CPED1, CRACDL, CYP4X1, EYS, FAAH2, FAM151A, FAM186A, FAM194C, FAM53A, FITM1, GBGT1, GIMAP4, GPR12, GPR149, IL17D, KIAA0825, KRTAP16-1, LDAH, LEKR1, LETM2, LMNTD1, LMOD2, MCTP2, MPV17L, MSMB, MTRFR, MUCL3, NBPF10, NBPF12, NBPF9, NDST3, NIM1K, NIPAL2, OLFML2A, OTOG, PCDHGA12, PCDHGC5, PDZD9, PP2D1, PRR15, PRRT4, PURG, QTMAN, R3HDML, RASA4B, RLIG1, SLC2A10, SLC2A4RG, SLC66A3, SLCO2B1, SLFNL1, SPINK6, SPRR4, SPX, SRRD, STARD10, STON1, SUN5, TBC1D12, TM2D1, TMEM175, TMEM53, TSLIG3C, TSPAN13, TSPY2, TTC6, UQCC5, VCY, VCY1B, WFDC8, ZCCHC18, ZNF322, ZNF486, ZNF565, ZNF583, ZNF584, ZNF605, ZNF619, ZNF705G, ZNF716, ZNF850
Column: 41598_2023_47805_MOESM2_ESM.csv--Unnamed_8
Caption: Betweenness Centrality (BC), Maximum Neighborhood Component (MNC), Closeness Centrality, and Stress Centrality (see Supplementary **Table**)  Supplementary Table 1

Paper: PMC10689793
